Paper: PMC10593893
Gene lists read by software from the paper's tables and supplementary files (Rummagene). Names were converted to human gene symbols, whatever the organism studied; row order is not kept.

Column: mmc2.xlsx-Table_S3-Upstream_Regulator
Caption: Supplementary Tables
Genes (217): NFE2, DNMT3A, CISH, DLX1, JUND, NR4A1, ZNF503, EGF, TET2, MRTFA, CRIPTO, TNFSF11, TAC1, RARB, CDX1, AGT, GHRL, NEUROG3, RGS4, TGFB1, SIN3A, STAT5A, TGFBR2, IRF1, MRTFB, MALT1, AP2M1, GRIN3A, FEV, TKT, MECOM, CD4, ID2, TCF3, FAS, BRCA1, INSR, ERRFI1, FOXO4, CUL3, ROCK2, TOP2B, HRH3, CTSG, P2RY14, HOXA5, NFE2L2, CITED2, PDX1, RNF138, ISL1, ATN1, RCOR1, PARP9, RELN, SOCS2, VLDLR, CIP2A, PGR, ISLR, BRD4, CLOCK, SPI1, TP73, CCK, SS18, FBXO32, STAT3, GPRC6A, BCL6, ZBTB10, STEAP3, RAD50, POU2F2, ATF2, NR3C2, BDNF, IL10RA, IFNG, HUWE1, HNF4A, FOS, GDNF, FGF2, SAMSN1, PCSK2, PRDM1, IL10, RAF1, ALK, EP300, AFF1, TAF4B, NKX6-1, SMAD3, PPP2R2A, IL1A, ITGB1, ADRB2, EBF2, NANOG, TLR4, SMARCA5, PTPRS, DIO3, PPARA, POU2F1, F2RL1, PTEN, ESR1, ABL1, NR4A3, RAB4A, ZNF217, GNRH1, REL, F2, CREM, HPRT1, PPP2R5B, ARNT2, DOCK8, SIRT5, BLNK, KIT, EOMES, TCF7, ZFHX3, SENP3, TNF, LGALS1, HDAC1, TGM2, GLI1, VEGFB, DHX9, IL6, IL18, TNFRSF10A, KCNK9, TNFSF13B, NEDD9, NRIP1, NR3C1, CCR9, SOX2, DNMT3B, LRP8, CCND3, ZBTB17, DLG4, GPNMB, SBDS, SIRT1, HOXA4, ROCK1, STAT1, HIC1, L1CAM, CREB1, SPARC, FOXL2, GPS2, SLC18A3, SPOP, NFATC2, PRDM16, WNT1, CDX2, CD5, KCTD11, LRBA, IL6R, PRKACA, SIM1, PPP3CA, EGR2, MICU1, NONO, ADCYAP1, STAT5B, PKD1, RET, MAPK1, DLX5, SMARCA4, IL2, NCOA4, BCO2, HTT, S100A6, POU4F1, ID3, CNR1, RUNX1, NGF, SATB1, DTNBP1, NTF3, PHF6, CALCA, SIN3B, IL1B, IDH2, DLX6, ADAM21, FFAR3, IFNA4, RELA, ESR2, MNT, POU2AF1, RBBP4, SNCA, SASH1, PTBP1, TOX
